Paper: PMC7709728
Source: Rummagene, which extracts columns of genes from supplementary tables. Genes are given as human symbols even where the study used another organism, and not in the table's order.

Column: mmc1.xlsx-IFNB_signature-Supplementary_Table_S1_The_IFN-β_signature
Caption: SupplementaryTableS1.xlsx
Genes (697): ABCA1, ABCG1, ABL2, ACER3, ACOT9, ACSL3, ACSL4, ADAM8, ADAMTS1, ADAMTS6, ADAR, ADPRS, ADRB2, AEN, AFF1, AFF4, AGFG1, AIDA, AIM2, AK4, AKAP12, ALCAM, ANGPTL4, ANKFY1, ANKIB1, ANKRD12, ANKRD40, ANTXR2, APOBEC3F, APOBEC3G, APOL1, APOL2, APOL6, ARHGAP29, ARHGAP5, ARHGEF18, ARHGEF2, ARID4B, ARK2N, ARL5B, ARPP19, ASAP1, ASAP2, ASPH, ASS1, ATP10A, ATP13A3, ATRX, AXL, AZIN1, B2M, B3GNT2, B3GNT7, BACH1, BAK1, BATF2, BAZ1A, BCAR3, BCL2A1, BCL2L13, BCL2L2, BCLAF1, BIRC3, BLZF1, BMAL2, BMP2, BMPR2, BNIP3, BNIP3L, BPGM, BPNT2, BST2, BTC, BTG1, BTN2A1, C12orf75, C1R, C1S, C1orf74, C3, C3orf52, C6orf62, CA13, CAB39, CALD1, CAMSAP2, CAPNS2, CARD6, CASP3, CASP4, CASP7, CBFB, CCDC80, CCDC82, CCL20, CCNA1, CCNG2, CCNI, CCNJ, CD274, CDC42EP2, CDCP1, CDK17, CDK6, CDKN1A, CDYL2, CEACAM1, CELF2, CEP170, CFLAR, CHIC2, CHSY1, CLDN1, CLIC4, CMPK2, CNP, CNST, COL8A1, CORO2B, CPEB2, CRK, CSF1, CSF2, CSGALNACT2, CSNK1A1, CSRNP1, CTBS, CTNNAL1, CTNNB1, CTSO, CXADR, CXCL10, CXCL11, CXCL16, CXCL2, CXCL3, CXCL5, CXorf38, CYLD, CYP26B1, CYP27B1, CYP2J2, CYP51A1, CYTH1, DAAM1, DAPP1, DCAF10, DCBLD2, DCLRE1C, DCP1A, DDX21, DDX3X, DDX6, DDX60, DDX60L, DEK, DENND3, DGKH, DHX15, DHX58, DNAJA1, DNAJB6, DNAJC2, DRAM1, DSE, DTX3L, DUSP1, DUSP4, DUSP5, DUSP6, EAF1, EDN1, EDNRA, EEA1, EFR3A, EHD1, EHD4, EHF, EIF2AK2, EIF5, ELF1, ELK4, ELL2, ELOVL7, ENTPD7, EPCAM, EPSTI1, ERAP1, ERAP2, EREG, ERG, ETS1, ETV7, EVA1A, F3, FAM3C, FAS, FBXO11, FBXO30, FBXO6, FEM1C, FERMT1, FGD6, FGF5, FLNB, FMR1, FNDC3B, FOSL1, FOXK1, FOXN2, FRMD6, FST, FUBP3, FYTTD1, FZD5, G0S2, G3BP2, GAR1, GBP1, GBP2, GBP3, GBP4, GBP5, GCLM, GCNT4, GDF15, GJB2, GJB3, GLIPR1, GLRX, GMPR, GNB4, GNG12, GPBP1, GPD2, GPR180, GTPBP4, H3-3B, HAS2, HBEGF, HCAR2, HCAR3, HDAC9, HDX, HELZ2, HEPHL1, HERC5, HERC6, HES4, HIPK3, HLA-B, HLA-C, HLA-E, HLA-F, HMGCS1, HOMER1, HOOK3, HS3ST2, HSD11B1, HSH2D, ICAM1, IDO1, IFI16, IFI27, IFI35, IFI44, IFI44L, IFI6, IFIH1, IFIT1, IFIT2, IFIT3, IFIT5, IFITM1, IGFBP3, IL13RA2, IL15, IL15RA, IL16, IL1A, IL1R2, IL23A, IL33R, IL6, IL6ST, IL7R, INHBA, INO80D, INSIG1, IPO7, IRF1, IRF2, IRF6, IRF7, IRF9, ISG15, ISG20, ITCH, ITGA2, ITGA6, ITGAV, ITGB1, ITPRIPL2, JAG1, JMJD6, KBTBD2, KCNK1, KCNMA1, KCTD11, KCTD12, KCTD5, KCTD9, KIAA0040, KIF5B, KLF10, KLF6, KLHL5, KPNA4, KRAS, KRR1, KRT18, KRT75, KRT8, KRTAP2-3, KTN1, LAMA3, LAMB3, LAP3, LAPTM4A, LCOR, LEMD3, LEPR, LGALS3BP, LGALS8, LGALS9, LIMA1, LIPA, LIPG, LMAN1, LMO2, LNPEP, LPAR3, LPCAT2, LPIN1, LRATD2, LRRC59, LRRC8C, LTN1, LY6E, LYN, LYSMD2, MAFF, MAFG, MAGT1, MALT1, MAN1A1, MAP1B, MAP1LC3B, MAP2K1, MAP3K2, MAP4K4, MATN2, MCFD2, MCL1, MED13, MET, MIER1, MLKL, MMP13, MMP3, MOB1A, MOB3C, MORC3, MREG, MTHFD2, MTMR12, MUC16, MX1, MX2, MYADM, MYC, MYD88, MYO10, MYO1B, N4BP1, NAMPT, NAV3, NCOA7, NET1, NFAT5, NFE2L3, NFKBIE, NFKBIZ, NIPAL1, NKX3-1, NLRC5, NMI, NPC1, NR1D2, NR3C1, NRAS, NRCAM, NRG1, NRP1, NT5E, NUB1, NUDCD1, NUFIP2, NUPR1, OAS1, OAS2, OAS3, OASL, OGFR, OPTN, OSMR, OTUD7B, OXSR1, PAFAH1B2, PANX1, PARP10, PARP12, PARP14, PARP4, PARP9, PATL1, PCGF5, PDCD1LG2, PDIA6, PDLIM5, PDZD2, PGAM1, PHACTR4, PHC3, PHLDA1, PHLDA2, PIK3CA, PITPNB, PLAT, PLAUR, PLEKHA4, PLIN3, PLOD2, PLSCR1, PMAIP1, PML, PNP, PNPLA8, PNPT1, PPM1K, PPP1R12A, PPP1R15B, PPP3CA, PPTC7, PROS1, PRPF40A, PRRC2C, PRSS23, PSEN1, PSMB8, PSMB9, PSME1, PSME2, PSME4, PTAFR, PTGS2, PTK2B, PTPN1, PTPN12, PTPN14, PTPRE, PURB, QKI, RAB31, RAB32, RAB8B, RABGAP1L, RABGEF1, RAD54L2, RAI14, RALA, RALGPS2, RAP1B, RAPH1, RASA2, RASGRP3, RASSF3, RASSF8, RB1CC1, RBMS1, RBMS2, RC3H1, RC3H2, RCAN3, RCN1, REC8, RECQL, RELB, RELL1, RGMB, RHOB, RICTOR, RIF1, RIGI, RIMS2, RIOK3, RIPK1, RNASE7, RNF114, RNF19B, RNF213, RNF24, RO60, ROCK1, ROCK2, RP2, RPL17, RPS6KA3, RRBP1, RSAD2, RTP4, SACK1A, SAMD4A, SAMD8, SAMD9, SAMD9L, SAMHD1, SAV1, SCARB2, SCG5, SDC4, SEC24A, SECTM1, SEL1L, SEMA3A, SEMA3C, SEMA7A, SEPTIN10, SERINC1, SERPINB8, SETX, SFPQ, SGMS2, SGTB, SH2D5, SHFL, SHOC2, SKIL, SLC15A3, SLC16A4, SLC25A28, SLC2A12, SLC37A3, SLC38A1, SLC39A10, SLC39A14, SLC44A1, SLC5A3, SLC9A7, SLFN5, SLMAP, SLU7, SMARCA1, SMARCA5, SMG1, SMURF2, SNTB2, SNX6, SNX9, SOCS1, SOCS3, SOD2, SOWAHC, SOX9, SP100, SP110, SP140L, SPAG9, SPATS2L, SPHK1, SPOCD1, SPRED1, SPRY2, SPSB1, SREK1IP1, SRP72, STARD4, STARD5, STAT1, STAT2, STAT3, STK10, STON2, STRN3, SWAP70, SYNJ2, TAOK1, TAP1, TAP2, TAPBP, TDRD7, TFRC, TGFA, TGFBR1, TGFBR2, TGM2, THBS1, THEMIS2, THOC2, TIPARP, TLE4, TLK2, TLR2, TLR3, TMEM123, TMEM140, TMEM245, TMEM41B, TMEM50A, TMEM62, TMEM87A, TNFAIP3, TNFRSF10A, TNFRSF10B, TNFSF10, TNFSF13B, TNIP1, TOMM20, TOP1, TOR1AIP1, TOR1AIP2, TOR1B, TOR4A, TPM3, TRAM1, TRANK1, TRIM14, TRIM21, TRIM22, TRIM25, TRIM26, TRIM38, TRIM44, TRIM5, TRIM56, TRIP12, TXNIP, TXNRD1, TYMP, UAP1, UBA6, UBA7, UBASH3B, UBE2J1, UBE2L6, UBE2Z, UBE3A, UBXN2A, UBXN7, UGCG, UGDH, USP12, USP18, USP25, VEGFC, WARS1, WASL, WBP4, WDR1, WFDC2, WIPF2, WNT9A, WSB2, XAF1, XBP1, XDH, XPR1, XRN1, YES1, YME1L1, YRDC, ZBED2, ZBP1, ZBTB1, ZC3H12C, ZC3HAV1, ZCCHC2, ZDHHC2, ZFP36L1, ZFP36L2, ZNF107, ZNF148, ZNF264, ZNF654, ZNF800, ZNFX1, ZPLD1

Column: mmc1.xlsx-IFNB_signature-Unnamed_1
Caption: SupplementaryTableS1.xlsx
Genes (415): A2ML1, AARS2, ABCA7, ABCB6, ABCC10, ABCC5, ABHD4, ACAD9, ACAP3, ADAMTSL4, AHDC1, AIF1L, AKT1S1, ALAD, ALDH3B2, ALG12, ALG3, ALS2CL, AMPD2, ANKRD13B, ANKRD22, ANKRD65, ANO8, ANO9, ANPEP, ANXA1, ANXA9, AP1G2, AQP3, ARAP3, ARHGEF10L, ARHGEF16, ARHGEF17, ARHGEF37, ARHGEF4, ARRDC1, ASCC2, ATF7IP, ATP13A1, B3GAT3, B4GALNT3, B4GALT4, B4GALT7, BCAT2, BCS1L, BNIPL, BTG2, C1QTNF6, CAD, CALML5, CAPN14, CBLB, CBX2, CC2D1A, CCDC78, CCDC88B, CCNE1, CCNL2, CDC42BPG, CDH16, CDK2AP2, CDK5RAP3, CDKN2B, CEACAM5, CEBPA, CENATAC, CEP68, CES2, CES3, CHTF18, CISH, CITED2, CKMT1A, CKMT1B, CLCA4, CLCN7, CLIC3, CNFN, COL16A1, COQ9, CORO6, CPNE7, CRABP2, CRCT1, CRNN, CROCC, CSTA, CSTB, CTSD, CUL9, CWH43, CXXC5, CYB5R2, DCAKD, DENND2D, DGAT2, DHRS9, DNASE1L1, DPAGT1, DPP7, DQX1, DUOX1, DUOXA1, DUS1L, DYNLL1, E2F2, ECM1, EEIG1, EFNA3, EFNA4, EFS, EHMT2, EIF4EBP1, EMC10, EME2, ENOSF1, EPB41L3, EPHA4, EPHB3, EPHX3, EPN3, EPS8L1, ERBB2, ESRP2, EVI5L, EVPL, EZH1, FAM110A, FAM193B, FAM25A, FARSB, FASTK, FBF1, FHIP2B, FKBP10, FLAD1, FLRT2, FUT3, FZD1, GABBR1, GBA1, GDPD3, GEMIN8, GPAA1, GRHL3, GRHPR, GSN, GSTK1, GTF3C2, HDAC10, HEBP1, HEMK1, HES5, HILPDA, HOPX, HSD17B10, HSPB1, HYAL1, ID3, IFITM10, IGFL1, IL36RN, INO80E, INTS3, ITGB7, IVL, IVNS1ABP, JPH1, KALRN, KAT2A, KCP, KDELR3, KIF22, KIFC2, KLK10, KLK11, KLK12, KLK13, KLK5, KLK7, KLK8, KRABD3, KRT13, KRT16, KRT24, KRT4, KRT6C, KRT78, KRTDAP, LDB1, LIG3, LLGL2, LMLN, LPCAT4, LRP3, LRRC20, LRRC45, LURAP1L, LY6D, LYPD3, MAL, MAPK8IP3, MATCAP1, MEIS1, METTL3, MGST2, MIB2, MICAL1, MICALL2, MKNK2, MOK, MPI, MPV17L2, MRPL34, MRPS25, MTSS2, MUTYH, MVK, MXD4, MYBBP1A, MYO18A, MZF1, MZT2B, NAV2, NBEAL2, NCAPD3, NCCRP1, NDOR1, NDRG2, NDUFAF3, NEIL1, NFYC, NHERF2, NLRX1, NME4, NMRAL1, NOXA1, NPHP4, NRARP, NSG1, NTHL1, NUMA1, ORAI3, OSBPL7, OSR1, PADI1, PALMD, PAPLN, PAX9, PCYT2, PELP1, PER1, PGAP2, PGLS, PGLYRP3, PHF12, PHLDB3, PI3, PIAS3, PIGQ, PIK3C2B, PLA2G6, PLCB3, PLCH2, PLD1, PLEKHA6, PLEKHG6, PLEKHH3, PLK2, PLLP, PLXNB1, PLXNB3, PNPO, POP5, PPCDC, PPFIBP2, PPL, PPP1R16A, PPP2R3B, PPT2, PQBP1, PRICKLE2, PROM2, PRR15L, PRSS27, PSCA, PSME3IP1, PTGES, PTGES2, PTK6, PTPN6, PYCR2, QTRT1, RAB25, RAET1G, RAP1GAP, RAPGEFL1, RARB, RARG, RBBP8NL, RFNG, RFX1, RFX2, RHCG, RHOBTB1, RHOV, RIN1, RMI2, RNF167, RNF207, RNPEPL1, ROGDI, RPL19, RPTN, S100A12, S100A7, S100A8, S100A9, S100P, S1PR5, SAC3D1, SAMD1, SAMD10, SBSN, SCFD2, SCNN1B, SCRIB, SERF2, SERPINB3, SGSM2, SGSM3, SH3BGRL3, SH3GLB2, SIGMAR1, SIPA1L2, SLC25A10, SLC25A22, SLC27A4, SLC37A2, SLC43A2, SLC66A1, SLPI, SMO, SNN, SPINK5, SPINK7, SPPL2B, SPRR1A, SPRR1B, SPRR2A, SPRR2D, SPRR2E, SPRR3, SPSB3, SPTBN2, SPTSSB, SRM, SSH3, STK36, SUGP2, SULT2B1, SUOX, SYNE2, SYT8, SYTL1, TAF12, TARS2, TBC1D8, TCN1, TECR, THADA, THAP8, THBS3, TJP3, TMEM147, TMEM161A, TMEM164, TMEM175, TMEM184A, TMEM45B, TMEM79, TMPRSS11E, TMPRSS13, TOM1L2, TOR2A, TP53I3, TRIM6, TRMT1, TTLL12, TUBGCP6, TYK2, ULK3, UNC13D, UPK1B, UQCRQ, VAV3, VGLL1, VSIG10L, WDHD1, WDR27, WDR59, WDR90, WDR91, XXYLT1, YPEL3, ZFAND2B, ZMIZ2, ZNF185, ZNF608, ZNF692, ZNF750, ZNF76, ZNF862, ZNF865, ZSCAN31
